Paper: PMC4303941
Source: Rummagene, which extracts columns of genes from supplementary tables. Genes are given as human symbols even where the study used another organism, and not in the table's order.

Column: 1471-2164-15-S12-S2-S3.xlsx-A-Symbol
Caption: experiment. The overexpression spots contain from 6 to 27 proteins (as given in Figure **3**)  Additional file 3List of proteins in the K-means clusters segmented in the SOM of absolute protein abundance data  Click here for file
Genes (16): FUCA1, BGN, DCD, CCPG1, CTSA, LSM14B, DNAH6, NAPSA, RNF212, HADHB, NPHP3, DENND2A, DAOA, RBP3, DNAAF9, PIK3IP1

Column: 1471-2164-15-S12-S2-S3.xlsx-B-Symbol
Genes (23): PLAU, ANGPTL2, VTCN1, SERPINC1, A1BG, KRT18, CDH11, SYMPK, VTN, ZNF628, UTY, SIRPB1, KRT32, QSOX1, LAMP1, DSC2, CD99L2, DNAH8, PRR11, SIRPA, PLD3, CTSZ, MYO6

Column: 1471-2164-15-S12-S2-S3.xlsx-C-Symbol
Genes (30): INPP1, EFEMP1, CEL, COL18A1, CLEC3B, CST3, AMY2A, BTN2A1, PI16, DPP4, SHROOM3, ZG16B, SH3BGRL3, MGAM, NAGLU, ACP2, PODXL, SYNPO2, MEN1, CDH1, CSF1, COL1A1, LYVE1, IGSF8, LYNX1, CSPG4, CADM1, HMCN1, ACTB, GNS

Column: 1471-2164-15-S12-S2-S3.xlsx-D-Symbol
Genes (42): DIAPH1, GAS2L3, RAPGEF6, YWHAB, KRT7, DSP, MYO1C, CEP250, TLN2, VCAM1, CDHR2, GFAP, RFX6, KIF27, WNK4, MYO15A, CP, AGT, ABHD14B, KRT8, RBSN, CDH15, USO1, AGRN, MYO1B, GGH, SHISA5, MEP1A, NDUFA3, ZBTB33, NBAS, EIF6, AMY1A, NHLRC3, PLCE1, C4B, ANKMY2, TWSG1, CSTA, SLC25A41, DSTYK, DDX24

Column: 1471-2164-15-S12-S2-S3.xlsx-E-Symbol
Genes (67): KRT8, LSAMP, INO80, ANKRD35, FURIN, H4C9, ZZEF1, TIAM1, KRT6A, NIF3L1, TRIM34, PTPRS, SUSD2, HAO2, HAVCR2, F5, BBS4, TRIM36, KRT13, SERPINA4, DEK, RAPGEFL1, S100A9, IFT74, CEP170B, CTSG, PRAME, FMN1, NEB, C3orf49, SRPRA, TRIM37, EPHA7, S100A8, USP17L2, RAMP3, FRY, KRT4, KRT36, H2AC20, DNAH17, MRTFB, SYNGAP1, RIIAD1, KRT76, TRIM33, CSE1L, SEMG1, SCIN, KRT17, NCAPG2, H2BC3, CDC14A, H2BC26, IGF2R, SPATA6L, MPO, CFAP44, COL9A2, C11orf24, KRT85, IFNAR2, GSN, KIF27, ANP32E, DICER1, DNAH9

Column: 1471-2164-15-S12-S2-S3.xlsx-F-Symbol
Genes (25): F11R, REG1A, MYO5C, AKAP11, PURB, LY75, PRCP, NEU1, NECTIN3, MEX3A, CPVL, FN1, FAAH2, ABTB3, USP15, CDC5L, MCAM, MYO5A, SIAE, IL6ST, ENPEP, WNK3, ASAH1, MROH2B, EPHB4

Column: 1471-2164-15-S12-S2-S3.xlsx-G-Symbol
Genes (110): APOA1, GP1BA, CD55, PGK1, LOXHD1, PRKG1, PDXDC1, RBP4, TRPA1, BPTF, SOD3, GKAP1, DDX55, CTNND1, TF, DST, NT5DC3, TJP1, ITIH3, CTAGE8, ADAP1, CETP, GDI2, KIF21B, EZH1, ZNF575, CFAP45, CROCC, NRAP, NIN, GPC5, REG1B, CDK3, HPR, HBB, SLTM, CEP290, CDC14A, CALD1, PLCH2, TKTL2, BAIAP3, ETFA, DDX54, SYMPK, LPCAT1, TBC1D9, FCGR3B, C1S, MYO15B, ENO1, MGAM, HSPA8, FCER2, CCDC88B, SPP1, CCDC57, HLF, EXO1, DHX30, ATP1B3, ABHD12B, EMCN, ERC2, CA10, CLASP2, PARVG, PGLYRP2, CPSF1, ARHGAP5, STS, MLLT1, GRM3, COL11A1, TLN1, LDHAL6B, OGN, GSTA3, ACTA1, CEP57, PGM2, RENBP, DTNA, VAV3, NAGA, BUD31, SLC23A1, CEACAM8, GATA6, OXA1L, ADAMTS13, VDAC1, FMNL3, KCNMA1, PLG, FMN1, GSTA1, SCUBE1, ROR1, LARS1, NPC2, SRGAP3, LYAR, KIF26A, GOLGA4, RABGAP1L, MAP3K13, KIF4A, KIF4B, PGM2L1

Column: 1471-2164-15-S12-S2-S3.xlsx-H-Symbol
Genes (18): KRT84, EIF2S3B, IL10RB, PDGFRB, KIR3DL1, SCAMP4, LACRT, USP54, VGF, SMG7, EFCAB6, RPN2, BCAM, PCDHGC3, LYZ, MYO1F, RASGRP1, CNTN1

Column: 1471-2164-15-S12-S2-S3.xlsx-I-Symbol
Genes (77): HGFAC, C10orf88, MLF1, PTPRJ, ZNF628, GSTT1, SLC15A4, CTSL, INSR, EPHB2, AFM, URB2, FABP5, CDH12, ANTXR1, PRPS2, COCH, CA1, SLC4A11, DMKN, RASGRF1, GLB1, SASH1, IDI2, GINM1, THAP4, CFAP91, BBS4, TBC1D12, MICAL3, PRMT7, TRIM14, SETD1B, EPHA5, GPC3, DENND6A, MYO1A, LRRC52, ANLN, MOV10, BHMT, NUGGC, MCAM, LRRFIP1, GOLGB1, DNAH8, IL1RAP, PECAM1, CNDP2, IDI1, PDCD6, TRAPPC14, PIEZO2, GPC1, MYH9, ATRN, LAMP3, IFT56, SORL1, CDH24, MYO1E, CEP128, DRC11, ZNF799, HIBCH, HPS3, ESCO1, VPS50, FBLN1, CCDC181, IL12RB2, FUBP1, R3HDM1, PPIP5K1, PROM1, CEP350, EPHA8

Column: 1471-2164-15-S12-S2-S3.xlsx-J-Symbol
Genes (31): KRT35, WAC, GPC3, SMG1, EZR, CSF1, PIEZO2, FBP1, FLNC, SCPEP1, NDUFS6, PDCD1LG2, COL1A2, SPARCL1, ANKHD1, NUP62, RDX, OLFM4, MPDZ, PANK2, AQP1, ZNF469, GAPDH, UBR4, APP, CHMP1B, GAS2, MSN, CEACAM1, BROX, FABP1

Column: 1471-2164-15-S12-S2-S3.xlsx-K-Symbol
Genes (11): CASP8, LTF, HAVCR2, CTSC, FN1, FMNL3, ASAH1, PRG2, FCGR3B, FILIP1, CPM

Column: 1471-2164-15-S12-S2-S3.xlsx-L-Symbol
Genes (29): GOLM1, MADCAM1, MAP3K4, COL6A3, OPCML, PSAP, NEGR1, KRT3, THY1, CD84, GPX3, CFI, KMT2A, KRT2, HEG1, GUSB, CPQ, FCGR3A, CLEC4G, GP6, NUP54, CDH2, PIP, C5orf15, JCHAIN, GGT1, BTD, GAPVD1, PRR5L

Column: 1471-2164-15-S12-S2-S3.xlsx-M-Symbol
Genes (30): MMRN1, CLTC, EXOC3L4, LPA, MELTF, DPEP1, LDHB, SERPINA7, ACTR2, PRNP, MAN1A1, CTSD, DNAH10, CPN2, DNAH12, CREB3L3, GC, NECTIN4, CP, CNTFR, FBXO3, SERPINA6, DNAH11, SDCBP, DNAH5, COMP, PROC, EARS2, CTBS, PRMT2

Column: 1471-2164-15-S12-S2-S3.xlsx-N-Symbol
Genes (18): ZC3H11A, MSH2, CHGA, GOLGA3, AQP2, LUZP2, AFF3, PDE11A, ANXA11, KCNH3, KRT6B, LCN2, MME, C4A, LRG1, GNB2, KRT38, NGLY1

Column: 1471-2164-15-S12-S2-S3.xlsx-O-Symbol
Genes (30): SELENBP1, KRT75, GNA13, CTSB, COPB1, HMCN1, KRT5, DLST, CHL1, SIN3B, SCGB1A1, COG6, FABP3, PSMA1, COTL1, NECTIN4, SERPINI1, IST1, ICAM2, CD63, PEBP1, CYSTM1, COL4A2, RHCG, GP2, FAM50A, GNAL, KRT15, NRXN1, XPNPEP2

Column: 1471-2164-15-S12-S2-S3.xlsx-P-Symbol
Genes (30): ZNF362, PGA3, NUTF2, GPRC5B, SDC2, PVR, SDC1, C1RL, OSCAR, KRT10, ANPEP, HRC, IQCC, ATRN, PRSS8, IGFBP7, RPS27A, GSN, MXRA8, GPS1, ORM2, LMAN2, SULF2, CD14, CST6, QPCT, ASAP2, KLK3, CD9, MASP2

Column: 1471-2164-15-S12-S2-S3.xlsx-Q-Symbol
Genes (91): CIZ1, PRMT5, PDCD6IP, SERPINI1, PDE8B, PRIM1, NTM, CACNG6, HMGCS1, PSAP, CCP110, PTPRN, NIT2, COL5A1, IKBKE, RARRES1, USP54, TSPAN11, GNA12, KRT74, ACTG2, EIF4G2, TACSTD2, SLC2A5, SERPINB3, NPLOC4, ACTB, JUP, NFAT5, FBLN1, LRRC19, SMS, KRT79, TK2, CALM3, FBLN5, FAM221A, CREB3L4, FAM193A, LYPD3, RENBP, HDAC5, CCDC66, DNAH12, ISL1, PTPRF, KRT28, AGAP2, POTEJ, FAM50A, SQLE, PPIB, GPC4, TNC, AHNAK, ART3, MTMR8, RABL6, TAF3, VIM, ABCC11, DMBT1, CFAP73, CHD1L, DOCK7, RUBCN, DPP7, SOCS2, CRISP1, FOXP4, FSTL1, RPN1, UBR5, CHST4, UBR2, GBP6, LTF, CNKSR2, KMT2C, NRXN1, ZNF318, ENDOD1, ABI3BP, S100A6, FCGR3A, MS4A13, CAPN3, SLC12A3, DLST, GBF1, SPINK1

Column: 1471-2164-15-S12-S2-S3.xlsx-R-Symbol
Genes (14): SLC22A6, GASK1B, CREBRF, ATM, BTN2A2, COL3A1, MSH2, HAO2, LAMA4, UQCC1, HYI, FBN1, DYRK4, CPE

Column: 1471-2164-15-S12-S2-S3.xlsx-S-Symbol
Genes (58): ROBO4, LAMP2, HPX, SDC4, KNG1, AXL, ORM1, COL15A1, RBP4, YIPF3, COL6A1, AHSG, SERPINA3, HSPG2, SERPINA5, KRT1, PROZ, TF, VASN, CD59, DPT, EGF, ALB, APOD, DNASE1, LRP2, ACP3, AZGP1, CD55, CHGB, LGALS3BP, FGA, MMRN2, RNASE2, PSCA, PIGR, PROCR, PTGDS, GAA, SPP1, KLK1, PIK3IP1, NID1, CD300LG, CD248, SERPING1, ITIH4, VMO1, SECTM1, ICOSLG, SERPINA1, NOVA2, AMBP, CUBN, CD44, UMOD, CADM4, CDH13

Column: 1471-2164-15-S12-S2-S3.xlsx-T-Symbol
Genes (18): LAIR1, SHISA5, FN1, KLB, CLU, RRAGB, HID1, PIGY, H3C13, PGLYRP1, COX17, KDM6A, B2M, KRT9, ACSL6, SREK1, AMY2B, KIF20B

Column: 1471-2164-15-S12-S2-S3.xlsx-U-Symbol
Genes (18): KRT16, NDUFB2, TCF7L1, LAIR2, GCLM, MUCL1, ACTBL2, ZDHHC13, NT5C3B, HEG1, PSMD10, SURF6, SPEN, GM2A, NECTIN2, SLC2A3, FAM174A, ACTA2

Column: 1471-2164-15-S12-S2-S3.xlsx-V-Symbol
Genes (9): PI15, CPNE8, CCDC89, NAA16, PRUNE2, NLRP5, DDHD1, PLEC, SEC14L1

Column: 1471-2164-15-S12-S2-S3.xlsx-W-Symbol
Genes (105): KIF11, OTX1, CCDC39, GIPC3, IDH3G, NME8, THRSP, ISCA1, XRCC4, MRGPRX2, CPLANE1, PRDX1, SNCAIP, RYR2, MCF2L, DPY19L2, ARID4B, HIPK1, JARID2, DNAAF1, CAMSAP1, ADGRF5, CCDC9, GGCX, ACP3, SLC12A1, FGFBP3, GORAB, SPTAN1, PRDM10, OSBPL10, SNTA1, CILK1, BAMBI, SPEG, LDHA, SAMHD1, GSK3A, TG, SGO2, SH3BP4, APOL1, NR6A1, TNNT3, NAA25, VAV3, UQCC1, LRRC63, AKAP17A, TBCEL, SYNPO2, RAD50, RPS6KL1, CIT, GAS1, EVPL, ALDOC, GNG4, DARS1, TPP1, FER, GLS2, SI, TSLIG3A, EMILIN3, EDNRB, TMEM230, SPTA1, TAF1C, COL6A5, FAM194C, SRR, RYR1, FKBP6, SFN, MORC1, VWA3A, POP1, TFAP2E, IQCE, TGFBR3, YWHAQ, CD109, LACTB2, HMCN2, C2, GAPDHS, SPAG4, TTC8, LAMA4, SPDL1, ENO2, MED23, PCLO, UACA, KDM5C, PSRC1, CFAP53, ART4, GRAMD1C, ARFRP1, ZNF280A, CEP152, SLC22A16, NEK6

Column: 1471-2164-15-S12-S2-S3.xlsx-X-Symbol
Genes (9): CD7, COL12A1, KIAA0825, MPZL1, THUMPD2, RIOK1, ALDOB, ANKRD26, TOR3A

Column: 1471-2164-15-S12-S2-S3.xlsx-Y-Symbol
Genes (28): CD27, NEMF, APAF1, TP63, RAD50, ARFIP1, ABHD4, SRSF11, ENO1, USP24, SREBF2, EHBP1, MSMB, SLFN11, TSC2, MVK, CATSPER2, ATP2A3, CCT6A, SLC16A8, DRC11, APOH, TXN, KSR2, DNAH6, FRMD4B, TTR, ACTR1A

Column: 1471-2164-15-S12-S2-S3.xlsx-Z-Symbol
Genes (16): ANAPC7, SPRED2, KRT14, RSF1, DLGAP1, GBA2, BARD1, IL18BP, SLC26A4, KRT19, SYNE1, LARP1, PGA4, CDH1, PZP, TK2

Column: 1471-2164-15-S12-S2-S3.xlsx-A1-Symbol
Genes (26): FOLR1, KATNIP, C3orf38, SZT2, SEMG2, VCAN, PLXNC1, IGF2, OBSCN, FRAS1, PLCB4, KIF16B, TTLL7, UNC45A, TMOD2, WDR3, RB1CC1, HADH, SEMG1, LCN1, RRP36, MRTFB, CEP350, ZFP64, STK11IP, NUFIP1

Column: 1471-2164-15-S12-S2-S3.xlsx-B1-Symbol
Genes (44): ZNF142, SH2D4B, COL22A1, OVCH1, POLR3D, SART1, PPM1M, ASCC3, ASH1L, CASP2, SMARCAD1, HELLS, NEK11, PTPN13, OTC, XAGE1B, LRRTM4, GRAMD1C, USP43, MGST1, POSTN, LDLRAD4, WDR20, KIR2DL4, GOLT1B, TIPARP, FRYL, DOCK7, DACT1, MUC5B, ABCG5, REV1, APOB, KCNAB1, DCAF13, WDR48, NPHP4, PPM1J, CORO7, ATP13A1, AHNAK2, BEND3, TLR2, KNG1

Column: 1471-2164-15-S12-S2-S3.xlsx-C1-Symbol
Genes (90): SECISBP2, PATJ, MRPL55, DCAF15, ANK2, PPARA, DMD, ARHGAP33, REL, DPH6, FSIP2, RASA4, CLIC4, CIT, AOC3, INTS1, PANK4, TRMT6, PLCG1, CD300LG, GALNT15, CDH3, OR2T35, GLS2, MINPP1, KCNG3, BAZ1B, SIRPA, ZBTB48, HEATR5B, TIMP1, TENM2, KDM5D, CATSPERT, RLF, ARL6IP1, NHS, CCDC171, TAS1R3, MEF2D, OLR1, DUOX1, BPIFB2, TLCD3A, TNRC6C, PAPSS1, CTSH, ZNF750, GANAB, TARBP1, OR5K2, ABL2, A2M, CFAP54, ABCC8, MYO16, TRAP1, PPP1R16A, RASGEF1A, ADCY7, GBP1, HAAO, MSTN, ATPAF1, ARHGEF18, FGL2, SERHL2, KDM5A, MACF1, CRYGS, MUC5AC, WDR87, CENPN, LDHA, DYNC1H1, BRCA2, ATE1, CDC42BPB, ECI2, VAC14, TYMS, WASHC5, ANKLE2, KLC2, BAZ1A, ZXDB, DELE1, DALRD3, ANKRD26, NBEAL2

Column: 1471-2164-15-S12-S2-S3.xlsx-D1-Symbol
Genes (456): NUP155, KIF26B, FAM3C, EXOC1, MAPK8IP3, ABCD4, B2M, EPC2, SERPINB4, VN1R4, PARP9, IPO5, RHBDF2, OR2A4, RAB15, GAREM2, CLK3, CFAP251, SRRM3, ROR2, AP4M1, ANKRD16, SSX5, HYAL1, PRPS1L1, PAPSS2, APCS, OR4Q3, DYNC2I2, COL5A2, CD44, HRG, ITGB1BP1, PRSS3, VPS4B, KHSRP, PIGC, NCDN, DALRD3, DOCK6, CD55, PSMA8, DNAH14, ZFYVE1, C1RL, NUCB2, ATP2C2, USP17L2, RPS2, ACAP2, PIK3IP1, PTPRG, IGLL1, MATN1, TMEM117, ESAM, C10orf90, HEATR1, UBA52, SULT1C2, TTC38, RPP40, ASS1, KDM5D, CUX1, EMILIN2, MADD, RETN, SIRPG, DLST, CCDC71, LYST, SKIC2, ITGA9, FBXW10, HUWE1, OSGEPL1, PUS10, NCCRP1, TPI1, FABP4, SRGAP2, CD84, UCKL1, VPS13D, ATP8B2, PEAK1, MAN1A1, NEMP1, OPRPN, DCN, HBE1, TF, JAK1, GNAO1, FRG1, LOC102724197, LHPP, RAB3IL1, MYH3, XXYLT1, WNK2, TNPO1, PDZD8, PNPLA8, ZSCAN10, MELTF, ARHGAP35, COG5, FAM184A, GUCA2A, ADCYAP1, SPICE1, RAB12, H1-7, CTSD, SNX17, TRHDE, VPS50, BDNF, SPINT1, PAK1IP1, ECT2, WDR4, PCDHAC2, ACTA1, DPP4, POTEF, GP2, KRT27, MBD3, ALKBH3, SCRIB, ECM1, VPREB1, RBM10, RRAGA, RGSL1, EPRS1, SLCO6A1, NAGLU, EXOSC2, RAB10, AGA, FRRS1, MAP9, ENO4, RPRD2, MYO7B, RUNDC3A, ROCK1, HLA-B, SIGLEC16, MIIP, ICOSLG, MOV10, SEMA4C, CDC16, AADAC, ARMCX4, ZMIZ1, PTGR1, LIPE, ERCC5, PRR4, GLA, BTBD3, ELANE, DNAH8, NTHL1, C3, AVPR1A, PDXDC1, DNMT1, MMADHC, VASP, HP, IL6ST, ATP6V1H, B3GNT2, PRG3, FGB, HSPA5, CATSPER2, GPR39, HNRNPDL, CAPN14, EEF1A1, CEP135, MAGEA12, PAPPA2, AKR1A1, KIAA0319L, EPB41L2, NTSR1, OGDHL, RAP1B, IDH3G, DNAJC2, PDS5B, MGAT4C, STOX1, GOLGA6D, ZNF805, RBMS2, NFU1, NAV2, CCDC136, GTSF1L, BAG5, EML6, RAB33B, AKR1B1, SLC6A16, ANGPTL3, CPNE7, ADGRF3, CUL7, POLB, LTBR, NEO1, HIP1, CDH8, BPIFB1, MYH2, EPHA10, PRELP, KRT26, HBG2, SPINK5, ANKDD1A, LCORL, ASGR2, CA2, DARS1, TPP2, BTBD8, POMK, RALGPS1, RPS9, CDK5RAP2, ABI3BP, DMKN, HMGCL, TBC1D2, CEP89, RGPD3, AKR1C2, BTD, CACNG1, CD5L, F5, AFAP1L1, MAGIX, ZNF81, HEXA, SERHL2, EEF1A2, CLEC3B, CD58, XKR4, CTCFL, GSN, NIF3L1, SPTBN5, CHTF18, HEXB, RHBDL2, ATE1, CFB, EFEMP1, EFEMP2, UPF3B, LRTOMT, CABP1, CCDC18, CNGB3, CDH23, SYNE1, ZZEF1, ATRN, ZNF19, DNAH10, MYH10, TGM4, SERPINB12, PSD, HIF1A, COL6A3, MICU3, NCAPG, NPHP3, SEC14L1, PLCB4, MYO1C, STAU2, ASPA, SLC23A3, CCDC158, UPF2, FTL, AMBP, ANXA5, PTGDS, CST4, ZNF197, JAM3, KRT82, GNS, UBE2V1, POLR3A, LY6D, HSDL1, BRD4, CCDC63, PARL, CPNE6, ATP4B, NOLC1, MYH7, RBM41, RAB35, TMEM245, FABP7, IQCF1, SDC1, MROH1, IARS2, DNAH3, GNB3, ALB, IZUMO3, RNF145, FGG, E2F4, C16orf89, GPC3, RPS15, CCDC185, LANCL2, FBXO10, DMGDH, CATIP, SLC27A6, RPSA, CHD9, MLH1, ALDH6A1, L2HGDH, DES, RFC1, CCDC33, RAB39A, WWP1, ATRX, CD34, UBA2, ZNF438, TWSG1, FRMPD3, CCDC171, CEMIP2, SBK1, GCNT7, FCGBP, EARS2, UQCC1, CCDC13, CYB5R1, TCAF1, GNAT2, TATDN1, APOA2, ARAP1, CDH7, STOM, WDR20, IRF7, SMG7, WDFY4, TRPM6, DMXL2, PCOLCE, DAPK1, HYDIN, ANGPTL1, MAGEA10, ZNF786, ARMC5, RIOK1, CIB2, GPRC5C, ICAM1, NECTIN3, DOP1A, LCP1, SAMD3, NUP210L, C1orf216, DLK1, SPATA31A7, SOD1, SLC38A1, SBF1, KRT77, PLCH1, SERPINF1, DGKB, CHID1, KIAA0753, HSPA1L, JMJD1C, VNN1, HEATR5B, CHD8, FXYD2, SPATA2L, ARMH4, KCNQ5, CBY2, RPS6KC1, PGC, CDIN1, RABGEF1, PFN1, PARP6, AVEN, SCGB2A1, ISLR, ABCC1, HAO2, ATP11B, PROM2, MUC2, SH3BGRL3, PALM3, PTPN5, KRT71, ERGIC2, PDPR, HECTD4, PHF8, CFAP58, FRMPD1, ARID4A, EMC7, CABP4, MYO5A, TSPAN3, MKI67, PCDHGC5, BRD2, SHANK1, MDC1, HAS3, DHX38

Column: 1471-2164-15-S12-S2-S2.xlsx-OE-Spot_G-Symbol; 1471-2164-15-S12-S2-S2.xlsx-OE-Spot_M-Symbol
Caption: of leading proteins are given for each spot in the supplementary text (Additional file **2**)  Additional file 2Lists of differentially expressed proteins in the overexpression spot modules  Click here for file
Genes (20): MROH2B, USP15, FN1, LAMP1, AQP2, EPHB4, NECTIN3, F11R, MYO1E, RBSN, PRR11, DNAH8, LY75, FAAH2, AKAP11, NEU1, ENPEP, RASGRP1, ANKMY2, IL6ST

Column: 1471-2164-15-S12-S2-S2.xlsx-OE-Spot_D-Symbol
Genes (9): CDH1, CTBS, PGA3, SERPINA7, SIRPA, HPX, CST6, OPCML, LYVE1

Column: 1471-2164-15-S12-S2-S2.xlsx-OE-Spot_N-Symbol
Genes (10): CD248, DNASE1, GPS1, RNASE2, CD300LG, FCGR3B, WNK3, LTF, RRAGB, PIP

Column: 1471-2164-15-S12-S2-S2.xlsx-OE-Spot_L-Symbol
Genes (6): KLK3, RHCG, FAM50A, CEACAM1, FABP1, COTL1

Column: 1471-2164-15-S12-S2-S2.xlsx-OE-Spot_P-Symbol
Genes (24): TP63, INPP1, TXN, FILIP1, ABHD4, NEMF, CATSPER2, HEG1, SDC2, CD7, MUCL1, TTR, SLC2A3, CD27, HRC, TK2, ALDOB, ENO1, KCNH3, SRSF11, MVK, ACTR1A, PSMD10, FBXO3

Column: 1471-2164-15-S12-S2-S2.xlsx-OE-Spot_J-Symbol
Genes (14): FRMD4B, SPEN, SREBF2, COL3A1, GASK1B, DNAH6, RAD50, BROX, DRC11, RIOK1, APAF1, TSC2, KIAA0825, ATP2A3

Column: 1471-2164-15-S12-S2-S2.xlsx-OE-Spot_Q-Symbol
Genes (7): KIR2DL4, ASCC3, TTLL7, GOLT1B, BEND3, RB1CC1, COL22A1

Column: 1471-2164-15-S12-S2-S2.xlsx-OE-Spot_R-Symbol
Genes (20): SZT2, RSF1, CDH1, OTC, MGST1, PNLIPRP2, BARD1, KRT14, SLC26A4, GBA2, TMOD2, PGA4, KRT19, IGF2, GRAMD1C, SYNE1, PZP, UNC45A, WDR3, IQCC
